Paper: PMC3233562 (part 2 of 2)
Source: Rummagene, which extracts columns of genes from supplementary tables. Genes are given as human symbols even where the study used another organism, and not in the table's order.

Column: pone.0028333.s003.xls-Ut_RG_vs_CTRL-TargetID
Genes (109): AIF1, ANGPTL4, ARHGAP30, ARHGDIB, BLK, BTK, BTLA, C1QC, CCL19, CCL8, CCR6, CD19, CD2, CD22, CD247, CD27, CD28, CD37, CD3D, CD3E, CD3G, CD40, CD52, CD6, CD69, CD72, CD79A, CD79B, CD8B, CENPA, CHST3, CIITA, CLEC2D, CNR2, CORO1A, COTL1, CSK, CXCL9, CXCR4, CXCR5, CYTIP, DOK3, DUSP2, E2F2, EVI2A, FCER1G, FCHO1, FCRLA, FGD2, GIMAP1, GIMAP5, GIMAP8, GMFG, GNGT2, GPR18, GRK2, HAAO, HCLS1, HCST, HVCN1, IFI30, IGK, IL4I1, IRF5, ITGB7, ITK, KLHL6, LAPTM5, LAT2, LCK, LPXN, LTB, LY86, LYPLA2, MAP4K1, MKNK2, NAPSA, NCF4, OLFM4, PDE4B, POU2AF1, POU2F2, PRG2, PSMB8, PSMB9, PTPN6, PTPRCAP, RAC2, RNASE6, RXFP1, SAMSN1, SBK1, SCAND1, SELL, SHISA5, SIGLEC10, SLA, SLPI, STAT4, STK17B, TNFRSF13B, TNFRSF13C, TNFRSF18, TSPAN32, UNC93B1, VAV1, VPREB3, WAS, ZAP70

Column: pone.0028333.s003.xls-Ut_RP_vs_CTRL-TargetID
Genes (330): ACAP1, ADAMTS2, ADAMTS9, AGTRAP, AIF1, AK3, ALDH1L2, AMOTL1, ANLN, AP3B2, APOD, AQP3, AQP4, ARG1, ARHGAP25, ARHGAP30, ARHGAP4, ARHGAP9, ARHGDIB, ATF5, ATP6V1A, AURKA, AURKB, AVIL, B3GNT5, BEX4, BIRC5, BLK, BTK, BTLA, BUB1B, C1QB, C4A, CALML3, CAPN2, CBS, CCL19, CCL5, CCL8, CCNB1, CCND1, CCND2, CCNG2, CCR6, CD19, CD2, CD22, CD247, CD27, CD274, CD28, CD37, CD3D, CD3E, CD3G, CD40, CD52, CD6, CD69, CD72, CD79A, CD79B, CD83, CD86, CD8B, CDC20, CDCA2, CDCA3, CDH1, CDKN3, CELSR2, CENPA, CENPB, CFI, CFP, CGN, CHODL, CHST3, CIITA, CKAP2, CMA1, CMTM7, CNR2, COL16A1, COL1A1, COL1A2, COL3A1, COL4A1, COL4A2, COL4A5, COL5A1, COL6A1, COL6A2, COL7A1, CORO1A, COTL1, CRELD2, CTNNB1, CTSK, CTSW, CXCL10, CXCL16, CXCL9, CXCR5, CYTH4, CYTIP, DAD1, DAG1, DBF4, DKK3, DNASE1L3, DOCK10, DOK3, DUSP2, ECM1, ENPP2, ESCO2, ESRP1, ETS1, EVI2A, EXOSC2, FCER1G, FCGR2B, FCRLA, FGD2, FN1, FOXQ1, FRRS1, GABRP, GIMAP1, GIMAP5, GIMAP8, GJB2, GLT8D1, GMFG, GPR18, GPR183, GRB7, H2AX, H2BC15, HAAO, HCLS1, HCST, HEATR1, HMGN5, HOXB5, HPGD, HR, HSD11B1, HSP90AB1, HSPG2, HVCN1, ICAM2, IFI30, IFI35, IGK, IL10RA, IL27RA, IL4I1, IQGAP3, IRF1, IRF2BP2, IRF5, ITGAL, ITGB4, ITGB7, ITK, KCNAB2, KCTD12, KHK, KIF15, KIF22, KIF23, KIF2C, KLHL6, LAMP2, LAT2, LCK, LCP1, LGALS7, LIN7B, LOX, LPXN, LTB, LTBP3, LUC7L2, LY9, LYZ, LZTS2, MANSC1, MAP4K1, MBNL2, MCAM, MEGF8, MKI67, MRPS18B, MUC1, MUSTN1, MYO1G, NAPSA, NCAPD2, NCAPH, NCF4, NFE2L3, NFKBIA, NFKBIE, NID1, NIP7, NKG7, NR1D2, NR1H3, NR1I4, NR2F6, NUSAP1, OLFM4, P2RY13, PABPC1, PAOX, PARVG, PBK, PBXIP1, PCDH7, PDE4B, PEX6, PIGR, PKD2, PLA2G10, PLCG2, PLCH2, PLCL2, PLEC, PLK1, PLP2, PLS3, POLR2A, POP5, PORCN, POU2AF1, POU2F2, PPBP, PPP1CB, PQBP1, PRAP1, PRC1, PRG2, PSMB10, PSMB8, PSMB9, PTP4A3, PTPN6, PTPRCAP, PTPRS, RAC2, RAMP3, RANGRF, RASGRF1, RASGRP1, RASSF5, RGMA, RHOF, RNASE6, RNPEP, ROBO1, RPL21, RPTN, RUSC2, SAMSN1, SCEL, SDF2L1, SELL, SERPINA9, SERPINB11, SETD7, SFTPD, SGO1, SGO2, SH2D2A, SH3YL1, SIGLEC10, SIX1, SLA, SLC14A1, SLC40A1, SLC6A8, SLPI, SNN, SOX17, SOX4, SOX7, SPAG5, SPARC, SPC25, SPRR1A, SPRR2A, SPRR2D, SPRR2F, SRD5A1, SRM, ST6GALNAC2, STAT1, STAT4, STK17B, STMN1, SYNGR2, TGFB1I1, TGM5, TJP2, TLE1, TMEM132A, TMPRSS4, TNFRSF13B, TNFRSF13C, TNFRSF18, TNFSF13B, TNXB, TOP2A, TPST2, TSPAN32, TWF2, UGT1A10, UGT1A9, UHRF1, VAV1, VPREB3, WAS, WASF2, WLS, WT1, ZAP70, ZFHX3

Column: pone.0028333.s001.xls--DoxRG_vs_-DoxCTRL-TargetID
Caption: expressed [39] and only 5 genes were regulated by RG and 33 by RP (**Table 1**)  Genes regulated by RG and RP in U2OS-ERα cells maintained in the absence (−) and presence (+) of doxycycline (dox) as described in the legend of Table 1.(XLS)  Click here for additional data file
Genes (5): AKR1C2, BEST1, MAMDC2, SLC7A11, SYNPO2L

Column: pone.0028333.s001.xls--DoxRP_vs_-DoxCTRL-TargetID
Genes (31): AKR1C2, APOD, BEST1, BIRC7, CBX1, CCN5, CRYBA4, DHRS3, IFIT2, IFIT3, IL24, KIAA1210, NQO1, OLFM4, OSGIN1, PLA2G3, PRB1, PRSS2, PRSS3, SERPINB3, SERPINE1, SGK1, SHISA2, SLC22A2, SLC7A11, SLCO4C1, SNCAIP, SOX2, SYNPO2L, TDRD9, TGFA

Column: pone.0028333.s001.xls-DoxRG_vs_DoxCTRL-TargetID
Genes (278): ABCC3, ACKR3, ADAMTSL5, ADGRG1, AFF3, AGT, AHCYL1, AKR1C2, AMTN, ANO1, APOD, AQP9, ASAP2, ATP8B4, BASP1, BDKRB1, BEST1, BIRC7, BMF, BMP7, C1QTNF1, C3, C3AR1, CA12, CACNA1I, CCL2, CCL20, CCN5, CD79A, CDH11, CGN, CISH, CLMP, CLPTM1L, CNIH3, CNTNAP2, COL12A1, COL8A1, CRISPLD2, CRYBA4, CRYBB1, CSF2, CSRP3, CTHRC1, CTSH, CX3CL1, DACT1, DAPK2, DEFB1, DEFB103A, DENND2B, DIO2, DMBT1, DYNC1I1, EDN2, EDN3, EHBP1, ELF3, ELL2, EMP1, ENC1, ENPP2, EPDR1, ERF, ETS1, ETS2, FABP7, FAM110D, FCMR, FGD3, FGF21, FGF3, FHL2, FRG2, GABRR1, GALNT12, GALNT18, GALNT4, GAS1, GCNT3, GFOD1, GFPT2, GREB1, GRK5, GRTP1, GUCY1A2, HAVCR2, HDAC7, HES1, HHAT, HK1, HOXD10, HOXD11, HPS4, HSD17B3, HSF2BP, HSPB3, HSPB8, HTN1, HTN3, IFIT2, IFIT3, IGFBP4, IGFBP5, IGFL3, IL17RB, IL24, IL6, INPP4B, IQGAP2, ISG20, ITGA11, KCNF1, KCNG3, KCNK6, KCNN4, KIAA1210, KLRC2, KLRC3, KLRD1, KRT17, KRT19, LAPTM4B, LBP, LMCD1, LONRF2, LOXL4, LPAR5, LPL, LRIG1, LRIG3, MAP7D2, MAPT, MB, MBOAT1, MESP1, MLKL, MMP7, MN1, MSMB, MYB, MYC, MYO10, NAV2, NCF2, NEDD9, NEFH, NEFL, NFKBIZ, NHSL3, NLRP3, NOG, NPR2, NRP1, NUAK2, OLFM1, OPCML, OPHN1, OR7A5, OSBPL10, OSBPL3, OTUB2, OVOL2, P3H2, PADI4, PALLD, PCP4, PDGFRA, PDGFRB, PDK4, PDZD2, PDZK1, PFKFB3, PHLDB1, PIPOX, PIR, PITPNC1, PITX1, PLA1A, PLAC1, PLAU, PLCH1, PLEC, PRICKLE1, PRKCA, PRSS2, PRSS3, PTPRE, R3HDML, RASGRF1, RASGRP1, RASGRP3, RASL11B, RBMS3, RCAN2, RET, RGS16, RHOBTB3, RIMS4, ROR1, RUNX2, S100A2, S100A3, S1PR3, SCG5, SCHIP1, SDK2, SELENOP, SEMA3B, SERPINA3, SERPINB3, SERPINB4, SERTAD4, SFRP4, SGCA, SGK1, SH3PXD2A, SHB, SLC22A5, SLC25A42, SLC7A11, SLCO5A1, SLITRK4, SLN, SMOC1, SNCAIP, SORBS2, SPATS2L, SPINT2, SPOCD1, SPRY2, SPTBN5, ST3GAL5, STX1A, SUSD3, SYNC, SYNPO2L, SYTL5, TACC1, TCN1, TENT5A, TGFA, TGFB2, TGFBI, TGFBR2, TGM2, THBS1, TIAM2, TIMP3, TIPARP, TLE6, TMCC2, TMEM200A, TMEM88, TMOD1, TMPRSS3, TNFRSF11B, TNFRSF19, TNS2, TPST2, TRIB2, TSKU, TTLL12, TXNIP, TYRP1, UBASH3B, UNC5B, VASH1, VDR, VGLL2, VGLL4, VWF, XDH, ZFP36, ZNF365, ZNF404, ZNF503, ZSWIM4

Column: pone.0028333.s001.xls-DoxRP_vs_DoxCTRL-TargetID
Genes (1260): ABCA3, ABCA4, ABCB1, ABCC3, ABCC8, ABCC9, ABCG1, ABCG4, ABHD5, ABL1, ABLIM1, ABLIM3, ACACA, ACER2, ACOT11, ACOT4, ACOX2, ACP6, ACSL5, ACSS2, ACTG2, ADAM19, ADAMTS6, ADAMTSL2, ADAMTSL5, ADAP1, ADAP2, ADCK2, ADCY1, ADGRA2, ADGRB1, ADGRG5, ADGRL1, ADK, ADORA1, ADORA2B, AFAP1, AGAP4, AGPAT5, AGT, AHNAK, AK1, AK3, AKAP1, AKAP12, AKNA, ALCAM, ALDH1B1, ALDH2, ALKBH8, ALOX5AP, ALOXE3, ALPG, ALPK2, ALPL, ALS2CL, AMOT, AMTN, ANGPTL2, ANKDD1A, ANKRD28, ANKZF1, ANO1, ANO7, ANXA1, ANXA8, ANXA9, AOAH, AP1M2, APEX1, APOD, APOL3, AQP12A, ARHGAP20, ARHGAP22, ARHGAP28, ARHGAP8, ARHGEF16, ARHGEF3, ARID4A, ARRB1, ARRDC4, ART5, ASAP2, ASB13, ASB9, ASCL1, ASIC1, ASS1, ATG16L2, ATG4D, ATP4A, ATP6V1C1, ATP6V1C2, ATP8B3, ATP8B4, ATP9A, AVPI1, B4GALNT4, BAIAP2, BAMBI, BASP1, BCAR3, BCL2, BCL9L, BCOR, BDKRB1, BEST1, BHLHE41, BIRC7, BMF, BMP5, BMP7, BNIP3, BOK, BRI3BP, BRWD1, BSN, BST2, BTBD3, C1QL4, C1QTNF1, C1QTNF6, C3, C3AR1, CA12, CA2, CA8, CABLES2, CACNA1H, CACNA1I, CACNA2D2, CACNB3, CACNB4, CACNG6, CAD, CALB2, CALD1, CAMK1D, CAMK2B, CAND2, CAP2, CAPN12, CARF, CASP1, CASP7, CAV1, CAVIN1, CBLN3, CBX2, CCAR2, CCDC33, CCDC62, CCDC68, CCIN, CCL2, CCL20, CCN4, CCN5, CD109, CD22, CD247, CD300C, CD300LG, CD7, CD79A, CDA, CDC34, CDH11, CDH15, CDH2, CDH23, CDH26, CDH4, CDK14, CDK6, CDR2L, CEMIP2, CEP68, CFD, CGN, CGNL1, CHD4, CHPT1, CHRD, CHRNA3, CHST1, CHST4, CHST6, CHST8, CIB4, CIC, CILP, CITED2, CKB, CKMT1A, CLASP1, CLCN4, CLCNKA, CLDND2, CLIC3, CLIP3, CLPTM1L, CLSTN3, CLTB, CMKLR1, CMTM8, CNIH3, CNN1, CNN3, CNOT12, CNTNAP2, COL11A1, COL12A1, COL17A1, COL18A1, COL1A1, COL20A1, COL27A1, COL3A1, COL4A1, COL4A2, COL6A3, COL8A1, COL8A2, COL9A2, COMTD1, COQ8B, CORO2B, CORO7, CPA4, CPN2, CPNE2, CPXM2, CPZ, CRISPLD2, CRKL, CRMP1, CRYAB, CRYBA4, CRYBB1, CRYGS, CSF2, CSRP2, CSRP3, CST1, CST3, CST5, CTRB2, CTTNBP2NL, CUEDC1, CX3CL1, CXCL12, CXCL14, CXXC4, CXXC5, CYBRD1, CYFIP2, CYP19A1, CYP1A1, CYP1A2, CYP27B1, CYP46A1, CYP4F11, CYP4F2, CYTH3, CYTH4, DAB2IP, DACT1, DAG1, DAPK2, DAW1, DAXX, DCAF4, DCBLD1, DCBLD2, DCHS2, DCLK2, DCUN1D4, DCXR, DDA1, DDIT4, DDR1, DEFA4, DEFB1, DEFB103A, DENND2A, DENND2B, DEPTOR, DGKE, DIO2, DLGAP4, DLL1, DMBT1, DMKN, DNAH1, DNAJA4, DNAJB1, DNAJB2, DNAJC12, DNM3, DOCK2, DOK5, DPEP3, DST, DTX3, DUSP1, DUSP14, DUSP2, DUX4, DVL2, DYNC1H1, DYNC1I1, DZIP1L, E2F7, EBF3, EDIL3, EDN2, EDN3, EDNRA, EEF2K, EFNB1, EFNB3, EGR1, EHBP1, EHD1, EIF1AX, ELANE, ELF3, ELK1, ELL2, ELOVL1, EMILIN2, EMP1, ENC1, ENO2, ENPP2, ENTPD8, EPDR1, EPHB4, EPHB6, EPHX1, ERBB2, ERBB3, ERBIN, ERF, ESM1, ESYT1, ETFB, ETNK1, ETS1, ETS2, EVPL, EXT2, EYA2, F12, F13A1, F2RL1, F2RL2, FABP7, FADS1, FAM110D, FAM43A, FAM76B, FAM90A1, FAP, FAR1, FAR2, FASN, FATE1, FBXO17, FBXO34, FCGBP, FCRLA, FGD3, FGD5, FGD6, FGF1, FGF11, FGF3, FGF9, FGFR3, FGG, FGR, FHL2, FHOD1, FIBCD1, FKBP4, FLNA, FLOT1, FLRT2, FLT4, FMNL3, FN1, FOXD1, FOXK1, FOXO1, FRMD6, FST, FTCD, FUNDC1, FURIN, FUT4, FXYD1, FYCO1, FZD9, GAA, GABBR2, GABRB1, GABRR1, GAD2, GADD45G, GALNT1, GALNT12, GALNT15, GALNT16, GALNT18, GALNT9, GAS1, GAS7, GATA4, GCGR, GCH1, GCLM, GCNT1, GCOM1, GFPT2, GIPC1, GJB3, GLI1, GLI3, GNB3, GOPC, GPC1, GPC4, GPER1, GPNMB, GPR162, GPR37L1, GPRASP2, GPRC5A, GPRC5C, GPRIN2, GRAMD2B, GRB14, GREB1, GREB1L, GRIN2C, GRIP2, GRK5, GRM4, GRP, GSDMB, GSE1, GSN, GUCY1A2, GYG2, GYS1, HAMP, HAP1, HAPLN1, HAVCR2, HDAC4, HDAC7, HEG1, HES4, HHAT, HHATL, HIGD1A, HIPK2, HK1, HKDC1, HLA-DMB, HMGA2, HMGCS1, HNMT, HOMER2, HOOK2, HOXD10, HOXD11, HPCAL1, HPS4, HSD11B2, HSF2BP, HSPB2, HSPB3, HSPB7, HSPB8, HTN1, HTN3, HTR3A, HYAL1, ICAM3, ID1, ID2, IDH2, IER5L, IFFO1, IFIT1, IFIT2, IFIT3, IFT27, IGDCC4, IGF1R, IGFBP1, IGFBP4, IGFBP5, IGFBP6, IGFL3, IGSF9, IKBKE, IL17RB, IL24, IL2RB, IL32, IL6, INMT, INPP5A, INSIG1, IP6K3, IQCK, IQGAP1, IQGAP2, IRF2BP2, IRF6, IRS1, IRX4, ISG15, ISG20, ITGA11, ITGA9, ITGB3, ITGB4, ITPK1, ITPR1, JADE2, JAG1, JAG2, JAKMIP2, JPH3, JSRP1, KANK4, KBTBD11, KCNB1, KCNF1, KCNG3, KCNK6, KCNN4, KCTD11, KCTD12, KIAA0513, KIAA1210, KIAA1217, KIF1A, KIF21A, KIR2DL3, KIR2DL4, KLF12, KLHL24, KLK7, KLRC2, KLRC3, KLRD1, KREMEN2, KRT13, KRT15, KRT17, KRT18, KRT19, KRT2, KRT222, KRT72, KRT73, KRT74, KRT75, KRT86, KRT9, KRTDAP, L3MBTL1, LAG3, LAIR2, LAMA4, LAMB1, LAMB3, LAMC1, LAMP3, LAPTM4B, LAPTM5, LARP1B, LAT2, LBP, LCAT, LCN12, LCN15, LCTL, LDLRAP1, LEMD1, LILRA3, LILRB2, LILRB5, LIMK1, LLGL2, LMCD1, LMO1, LMO2, LONRF2, LOXL1, LOXL4, LPAR5, LPL, LRFN4, LRG1, LRIG1, LRIG3, LRRC17, LRRC32, LRRC38, LRRC4C, LRRC58, LRRC8C, LRRN1, LRRN2, LRTM1, LSR, LTBP3, LTF, LZTS1, MACF1, MAD1L1, MAFF, MAG, MAMDC4, MAN2A2, MANEAL, MAP3K12, MAP3K14, MAP3K4, MAP3K5, MAP3K8, MAP4, MAP7D2, MAPK15, MAPK8, MAPK9, MAPT, MARCHF3, MARCHF4, MARCKSL1, MATN1, MB, MBNL2, MBOAT1, MBP, MC5R, MCFD2, MCM3AP, MDFIC, MED15, MED27, MEF2A, MEIS3, METRNL, METTL1, MEX3B, MFAP2, MFSD1, MGP, MICAL2, MLPH, MLST8, MMAB, MMP2, MMP7, MOV10, MPC1, MPPED1, MPST, MRC2, MRTFA, MSMB, MTARC1, MTMR11, MTUS1, MUC1, MUC4, MVD, MVK, MVP, MXD1, MYADM, MYB, MYBPC3, MYCN, MYH15, MYH6, MYH7, MYL10, MYL3, MYL7, MYLK2, MYO10, MYO15A, MYO18A, MYO1B, MYO1C, MYT1, MYT1L, N4BP3, NANOG, NANOS3, NAP1L1, NAV2, NCEH1, NCF2, NCOA1, NDRG4, NDST1, NEDD4, NEDD9, NEFH, NEK6, NES, NEURL3, NF2, NFATC1, NFE2, NFIL3, NFKBIA, NFKBIZ, NGEF, NGF, NHERF1, NHERF2, NHSL3, NKD2, NLN, NLRP2, NLRP3, NLRP7, NME7, NMNAT2, NMRK2, NNMT, NOD1, NOG, NOTUM, NPLOC4, NPR2, NR4A2, NRBP2, NRG4, NRTN, NSG1, NTF3, NTNG2, NUAK2, NUDT12, NUDT14, NUDT16L1, OASL, OGFRL1, OLAH, OLFM1, OLFM4, OLFML2A, OLFML2B, OLFML3, OPHN1, OPLAH, OPRL1, OSBPL10, OSBPL3, OSBPL5, OSGIN1, OSTF1, OTOF, OTOS, OTUB2, OVOL2, OXCT1, OXCT2, OXT, P2RX5, PADI4, PAFAH1B1, PALLD, PALM2AKAP2, PAPSS2, PAQR6, PAQR7, PARN, PARVG, PCBP3, PCDHB3, PCED1B, PCOLCE, PCP4, PCYOX1, PDE4B, PDE5A, PDE6B, PDE7A, PDE9A, PDGFC, PDGFRA, PDGFRB, PDK4, PDLIM1, PDLIM3, PDXK, PDZD2, PDZD4, PDZK1, PEMT, PFKFB2, PGGHG, PGM5, PHACTR3, PHETA1, PHF23, PHLDA1, PHLDA2, PHLDA3, PHPT1, PIGH, PIK3CD, PIM3, PITPNC1, PITX1, PKD1L2, PKN3, PKP2, PKP3, PLA2G3, PLA2G4C, PLAT, PLAU, PLAUR, PLCG2, PLCH1, PLCH2, PLD1, PLEC, PLEKHA4, PLEKHG4, PLEKHH1, PLEKHH3, PLPP2, PLXDC2, PM20D2, PMEPA1, PNMA6A, PNPLA2, POMT1, POMZP3, PPARA, PPM1M, PPP1R13B, PPP2R2C, PRICKLE1, PRICKLE2, PRKAR1A, PRKCA, PRKX, PRR5, PRRT2, PRRT3, PRSS2, PRSS3, PRX, PSD2, PTCH1, PTGDS, PTGES, PTH1R, PTP4A3, PTPRB, PTPRE, PTPRH, PTPRK, PTPRM, PTPRR, PTPRU, PTS, PUS7, PUSL1, PXN, RAB15, RAB30, RAB36, RAB38, RAB40B, RABGAP1L, RAC2, RAD50, RAET1G, RAET1L, RAI14, RALA, RAP1GAP2, RARA, RASAL1, RASGEF1C, RASGRF1, RASGRP3, RASL11B, RASSF2, RBCK1, RBM15B, RBM24, RBM38, RBMS3, RBP4, RCAN2, RCSD1, RDH10, RENBP, RET, RFK, RFNG, RFTN1, RGL1, RGMA, RGS10, RGS19, RGS20, RHBDL3, RHOBTB1, RHOBTB3, RHOF, RHOJ, RIN2, RNF14, RNF144A, RNF150, RNF213, RNF217, ROPN1L, ROR1, ROS1, RP1L1, RPS6KA2, RRAS, RRP8, RSAD1, RSPH14, RSPH3, RTKN, RTN4R, RUNX1, RUNX2, RUNX3, S100A2, S100A3, S100A4, S100A9, S1PR3, S1PR5, SAA1, SAA4, SALL2, SAMD1, SAMD11, SARDH, SBSPON, SCARA3, SCD, SCG5, SCHIP1, SCN2B, SCNN1A, SDC1, SDC4, SDK2, SDS, SELENOP, SEMA3A, SEMA3B, SEMA3C, SEMA3F, SEPTIN4, SERINC2, SERPINA1, SERPINA3, SERPINA6, SERPINB3, SERPINB4, SERPINE1, SERPING1, SERPINH1, SERTAD4, SFN, SFRP1, SGCA, SGK1, SGO1, SH2B3, SH2D3C, SH3BP4, SH3D19, SH3PXD2A, SH3TC1, SIGLEC7, SIRT2, SLC12A4, SLC14A1, SLC16A2, SLC16A3, SLC16A9, SLC19A1, SLC1A3, SLC1A7, SLC22A5, SLC23A3, SLC25A34, SLC25A4, SLC25A42, SLC27A1, SLC27A2, SLC27A3, SLC29A2, SLC29A3, SLC2A14, SLC35E3, SLC35F1, SLC37A1, SLC38A2, SLC39A12, SLC45A3, SLC4A2, SLC51B, SLC6A16, SLC6A3, SLC6A4, SLC6A6, SLC6A9, SLC7A11, SLC7A7, SLC8A2, SLC8A3, SLC8B1, SLC9A1, SLCO2A1, SLCO2B1, SLCO3A1, SLCO4A1, SLCO4C1, SLCO5A1, SLN, SMAD6, SMARCC1, SMOC1, SMPDL3B, SNAI2, SNCAIP, SNCG, SNRK, SNX24, SNX30, SORBS2, SORCS2, SOSTDC1, SOX13, SOX18, SOX8, SOX9, SPANXD, SPATA7, SPATS2L, SPINK4, SPINT2, SPOCD1, SPP1, SPRY4, SPSB1, SPTBN5, SQLE, SSBP3, SSC4D, ST3GAL1, ST6GALNAC5, STARD10, STAT4, STEAP3, STING1, STOML1, STOX2, STRA6, STX11, STX1A, SUCLA2, SUSD2, SUSD3, SYNC, SYNGR1, SYNJ2, SYT12, SYTL2, SYTL3, TACC1, TACC2, TAOK1, TBC1D10A, TBC1D23, TBC1D3, TBC1D3B, TBC1D3C, TBC1D3G, TBC1D9, TBX3, TCEA3, TCERG1L, TCF21, TCF4, TDRKH, TEKT1, TENT5A, TESC, TESK1, TFCP2L1, TFF1, TFF2, TFF3, TGFA, TGFB1I1, TGFB2, TGFB3, TGFBI, TGFBR2, TGM2, TH, THBS1, THOC3, THRSP, THUMPD2, THY1, TIAM2, TIMP2, TIPARP, TIPE3, TJP2, TJP3, TLCD3A, TLE3, TLE6, TLR6, TLX2, TMCC2, TMEM121B, TMEM131L, TMEM164, TMEM200A, TMEM37, TMEM45A, TMEM51, TMEM91, TMIE, TMOD1, TMPRSS3, TMT1B, TNC, TNFAIP6, TNFRSF11B, TNFRSF14, TNFRSF25, TNFRSF9, TNNC1, TNS2, TOB1, TOP2B, TOX3, TP53I11, TP53I3, TP53TG3, TPCN1, TPD52L1, TPPP, TPSAB1, TPSG1, TPST1, TPST2, TPTE2, TRAK1, TRAM2, TRIB1, TRIB2, TRIB3, TRIM54, TRIM6, TRIM65, TRIM8, TSHZ2, TSKU, TSNARE1, TSPAN17, TSPAN5, TSPYL4, TTC7A, TTYH1, TUBA3D, TVP23B, TWF2, TWIST2, TWNK, TXNIP, TYRP1, UBASH3A, UBASH3B, UBD, UBE4B, UGDH, UNC13B, UNC5A, UNG, UPF1, VASH1, VASN, VASP, VAV1, VCPIP1, VDR, VEGFC, VGLL2, VGLL4, VWF, WASHC5, WDR45B, WDR48, WDR81, WFDC1, WFDC3, WIPF1, WLS, WNT4, WNT5B, XDH, YPEL2, ZC3H12A, ZCCHC14, ZDHHC19, ZFP36, ZFP36L1, ZMYM3, ZMYND11, ZMYND19, ZNF114, ZNF185, ZNF365, ZNF404, ZNF467, ZNF503, ZNF532, ZNF608, ZNF670, ZNF823, ZP3, ZSCAN2, ZSWIM4, ZXDA, ZXDB
